Paper: PMC8450290
Source: Rummagene, which extracts columns of genes from supplementary tables. Genes are given as human symbols even where the study used another organism, and not in the table's order.

Column: 41467_2021_25430_MOESM6_ESM.xlsx-3a-Supplementary_Data_3a_Differentially_expressed_genes_in_proliferative_subtype
Caption: of this subtype also shared a high expression of the canonical Wnt-targeted genes (LGR5, TBX**3**)  Supplementary Data 3
Genes (46): ADH1C, APCS, ASPNAT, BAAT, C7, CCNO, CDT1, CLEC4G, COL26A1, CXCL6, CYP2A6, CYP2B6, CYP2C8, CYP2C9, CYP3A4, DCN, DPEP1, DUSP9, FABP4, FCN2, FCN3, FGF8, FZD10, GFRA3, GPHA2, HS3ST4, HSD11B1, HSD17B6, INHA, MSI1, MYCN, NPTX1, PON1, RTP3, SAA4, SLC10A1, SLC35D3, SLCO1B1, SLCO4A1, SMPDL3B, TAT, THBS4, TRH, TSPAN18, WFIKKN1, WNK2

Column: 41467_2021_25430_MOESM6_ESM.xlsx-3b-Supplementary_Data_3b_Differentially_expressed_genes_in_hepatocye_subtype
Caption: of this subtype also shared a high expression of the canonical Wnt-targeted genes (LGR5, TBX**3**)  Supplementary Data 3
Genes (43): AADAC, ADH1B, ADH4, AFM, ANGPTL3, AOX1, BAAT, CD36, COMP, CREB3L1, CXCL1, CXCL6, CYP2E1, CYP3A4, DEFB1, F13B, FBLN1, FBLN2, FGFR1, FMO3, FMOD, KRT19, KRT7, LEAP2, LECT2, MMP23B, PPP1R1C, PTGIS, SLCO1B1, SLCO1B3, SMPDL3B, SPINT1, SSC5D, SULT2A1, TACSTD2, THBS4, TMEM54, TRH, TSPAN18, TYRO3, UGT2B11, UGT2B4, WNK2

Column: 41467_2021_25430_MOESM6_ESM.xlsx-3c-Supplementary_Data_3c_Differentially_expressed_genes_in_mesenchymal_subtype
Caption: of this subtype also shared a high expression of the canonical Wnt-targeted genes (LGR5, TBX**3**)  Supplementary Data 3
Genes (35): AQP6, BEX1, CCL19, COL2A1, CXCL1, CXCL6, CYP1B1, DES, DPT, GAL3ST2, GAS1, GNG4, GREB1, IGH, ISM2, KRT7, LEFTY2, MMP7, NEU4, NOTUM, ODAM, PCSK9, PNMA3, PTGDR2, PTGDS, RASL10B, S100A1, SCTR, SFRP2, SLC6A11, SLCO4A1, SSC4D, STMN2, SULT1E1, WNK4
